Gene lists read by software from the paper's tables and supplementary files (Rummagene). Names were converted to human gene symbols, whatever the organism studied; row order is not kept.

Genes (10): DEGS1, GAL3ST1, GPX1, GPX3, KDSR, PCYT1B, PTDSS1, SGMS1, SOD1, SPTLC2
Column: pone.0017299.s003.doc-0-Primer
Caption: purchased from Sigma (Castle Hill, Australia) and details of the sequences are provided as **Table S1**  qRT-PCR primer details. Primers were designed using Primer3 software (available at http://www.ncbi.nlm.nih.gov/) and based on the National Center for Biotechnology Information (NCBI) reference sequences. The specificity of the primers was confirmed by demonstration of a single PCR product of the correct size as judged by agarose gel electrophoresis.(DOC)  Click here for additional data file

Paper: PMC3046155
